Paper: PMC1852419
Source: Rummagene, which extracts columns of genes from supplementary tables. Genes are given as human symbols even where the study used another organism, and not in the table's order.

Column: gb-2007-8-2-r27-S5.xls-ratios-mRNA_Symbol; gb-2007-8-2-r27-S5.xls-micro-mRNA_Symbol; gb-2007-8-2-r27-S5.xls-mRNA-mRNA_Symbol
Caption: 4 includes characterization and microarray results on rats treated with haloperidol. Additional data file **5**  Additional data file 5Host mRNA data  Click here for file
Genes (15): ABLIM2, COPZ1, EGFL7, FSTL1, GABRA3, GPC1, HUWE1, MCM7, MYH6, NFYC, PTK2, SMC4, SREBF2, TLN2, WWP2
